Paper: PMC8129004
Gene lists read by software from the paper's tables and supplementary files (Rummagene). Names were converted to human gene symbols, whatever the organism studied; row order is not kept.

Column: DataSheet1.docx-0-Gene
Caption: Click here for additional data file
Genes (142): SLC25A43 TNRC6B ZC3H7B DLGAP4 YAF2 UVSSA PALLD TTF1 ZNF562 BZW1 SLBP ABHD15 GTF2H3 CDK13 PRDX3 TADA1 ZNF160 BET1 SPRTN TM6SF1 SNX30 SELENOT SH2B3 MGAT2 TRMT10B FBXW12 RFWD3 GCNT7 ATF1 AGAP4 ADO ADSS2 TSEN15 SIAH1 GLUD2 ZFAND5 ALMS1 H4C11 UBL3 FDX1 ATP6AP2 MACF1 TAB2 FZD1 ITPKB AASDHPPT ARFGAP3 CAPRIN1 SH2D1B SLC25A32 LMBRD1 FAM174A TRAPPC11 IER5 MAPKAPK5 MIDEAS SGK1 PRKAR1A SDE2 ZBTB20 GKAP1 AGGF1 PRR11 ABITRAM GTF2E1 PRKAG2 SLC39A6 CHMP1B PSMD10 MICAL1 THAP1 TSTD1 MAP2K4 SERP1 CRNKL1 HDAC2 EIF4E RAB5A GOLPH3 PLCB1 PDE4B COG6 DHX36 SMAD7 AP1S2 SLC25A16 KLF4 DBT SMIM15 PRNP UPRT ZNF304 DNAJC10 CLINT1 PRMT9 FAM220A PMAIP1 TBC1D9 SRGAP2B CXCL8 FLI1 NUDT21 SGPP1 UBTD2 MZT2B INSIG1 ZNF721 SRRM2 DNAJB6 FAM185A TAF15 NUS1 SYPL1 CD1D LYSMD2 PRRC2C RFK MYCL HHEX ARL2BP CAAP1 MTM1 FYTTD1 ANKRD13D KIFAP3 CCNG2 TMEM63A CXCL6 DLAT CCZ1B ZBTB1 GMCL1 NCLN CNOT8 HMGCR NKTR CHN2 UMAD1 RCAN1 LOC102724250 LIG4 HAUS2

Column: DataSheet1.docx-1-RF
Caption: Click here for additional data file
Genes (14): PRR11 ZFAND5 CHN2 CHMP1B SH2B3 FLI1 GKAP1 ARL2BP MGAT2 CAPRIN1 HAUS2 PRDX3 TTF1 TSEN15

Column: DataSheet1.docx-1-SVM-RFE
Caption: Click here for additional data file
Genes (17): TSEN15 CAPRIN1 NUS1 TSTD1 ZBTB20 PSMD10 SMAD7 FLI1 TM6SF1 PALLD CHMP1B ABHD15 GLUD2 CD1D TTF1 ARL2BP TNRC6B
